Paper: PMC7541484
Source: Rummagene, which extracts columns of genes from supplementary tables. Genes are given as human symbols even where the study used another organism, and not in the table's order.

Column: 41598_2020_Article_73542.nxml--Proteins
Caption: carnivorous type I collagen database. It is higher than the coverages of COL1A1 and COL1A**2**  The detailed information of the 10 proteins used to construct the phylogenetic datasetsSYZCOL1A1COL1A2AHSGSERPINF1HZDBGNCHADCLEC3BOMDSPARCVTNLXD
Genes (10): AHSG, BGN, CHAD, CLEC3B, COL1A1, COL1A2, OMD, SERPINF1, SPARC, VTN
